Paper: PMC4136479
Source: Rummagene, which extracts columns of genes from supplementary tables. Genes are given as human symbols even where the study used another organism, and not in the table's order.

Column: v1.xml-Table_1-Gene_symbol
Genes (46): ACTA2, ACTC1, APOE, BIRC3, C7, CALB1, CD69, CFHR2, CLDN10, COL17A1, CXCL8, CXCR4, CYP1B1, DST, ENPP2, EPS8, FAS, GEM, IGL, IL11, IL24, ITGA6, KLF1, LTF, MGP, MMP3, MT1H, MT2A, MYH2, MYL1, MYL2, NEB, NET1, PTGDS, RBP1, RRAD, S100A2, SAA1, SERPINB1, SLC39A6, SLC7A5, TNNC2, TPM2, TTN, WNT5A, YBX3
